Paper: PMC4597449
Source: Rummagene, which extracts columns of genes from supplementary tables. Genes are given as human symbols even where the study used another organism, and not in the table's order.

Column: 13059_2015_783_MOESM4_ESM.docx-0-Symbol
Caption: gespeR, we first estimated gene-specific phenotypes for all pathogens from the joint set of 90,26**4**  Supplementary material [ 15 , 16 , 31 , 34 , 41 , 42 ]. Table S1 Top 50 hits for Brucella abortus ranked by absolute value of Infectivity GSPs. PubMed PMIDs are provided for previously reported components. Table S2 Top 50 hits for Bartonella henselae ranked by absolute value of Infectivity GSPs. PubMed PMIDs are provided for previously reported components. Table S3 Top 50 hits for Salmonella typhimurium ranked by absolute value of Infectivity GSPs. PubMed PMIDs are provided for previously reported components. Table S4 Top 50 hits for regulators of TGF-β signaling ranked by absolute value of GSPs. PubMed PMIDs are provided for previously reported components. gespeR identifies known components of the TGF-β pathway not identified in the original study due to confounding off-target effects. (DOCX 49 kb)
Genes (46): ABR, ANKRD34A, ARCN1, ARF1, BAIAP2, CDC42, CLDN12, CLGN, CRTC3, CYRIB, EEIG2, ELF2, EME1, FAM222B, FARP1, GSTM4, KCNJ1, KCNK6, KEL, KHDRBS1, LSM6, MAP2K4, MFAP3L, MFF, MTPN, MYL12B, NAV2, NCKAP1, NFIB, OR2M2, PRKD1, RAP1B, RPA2, RPLP2, RPS26, SETD3, SNRNP70, SNRPC, SNRPD2, SRRT, SRSF3, TGFBR1, TMEM141, ZIK1, ZNF207, ZNF367

Column: 13059_2015_783_MOESM4_ESM.docx-1-Symbol
Genes (46): ACTN1, AFF4, AMBN, CYLC2, DDB1, DHX57, EP300, FAT4, FBXW7, FLII, FOSL1, HDAC7, HHLA2, HOMER3, HOXA7, ITGA5, ITGB1, KLHDC7B, LACTB, LSM2, LSM6, MAU2, MYH9, PSAT1, RAD21, RBMS1, RMDN1, RNF130, RPF1, RPL10, RPS26, SEPTIN11, SFPQ, SIX2, SLC10A4, SNRPB, SNRPD2, SNX22, SP1, SPIN1, TFDP1, TLN1, TNFAIP2, UBE3D, ZEB1, ZFHX3

Column: 13059_2015_783_MOESM4_ESM.docx-2-Symbol
Genes (44): ABCE1, ANXA3, ARCN1, ARHGAP36, CACNG4, CAPZB, CD2AP, CDC42, CEP83, CFAP119, CFAP47, CFL1, CRTC3, DUSP7, EIF5A, ERBB2, FNDC3B, FOXL2NB, GLIS3, GNPDA2, GRK7, IQGAP1, ITGAV, KPNB1, MATN2, MTSS1, MUC21, MYH9, PARS2, PHETA1, PPP1R12A, PRG4, PSAP, PTGER2, RBP3, SLC41A3, SLMAP, SPG21, SPMIP8, TMEM161B, TRHDE, ZNF217, ZNF816, ZNF880

Column: 13059_2015_783_MOESM4_ESM.docx-3-Symbol
Genes (47): ANGPT2, APOBEC4, BBIP1, C10orf143, CCL20, CDC42SE2, COLQ, DAZL, DOCK4, EIF1AX, FAM111B, HEPACAM, HHLA2, HYDIN, KBTBD4, KCND2, KLHL6, LRTOMT, MAP4K5, MAPKAP1, MOSPD2, NCOA7, NDFIP2, NPTXR, PACSIN1, PATZ1, PAX8, PER2, PRSS12, RNF170, SAR1A, SAXO6, SEPTIN7, SMURF1, SOX3, STARD4, TDRD6, TGFBR1, TGFBR2, THSD7B, TNFRSF1A, TSEN2, UVSSA, ZIC5, ZNF254, ZNF676, ZNF805
